Paper: PMC7305988
Gene lists read by software from the paper's tables and supplementary files (Rummagene). Names were converted to human gene symbols, whatever the organism studied; row order is not kept.

Column: NIHMS1593990-supplement-3.xlsx-Sheet1-Gene; NIHMS1593990-supplement-4.xlsx-Sheet1-paper
Caption: of <0.6, an average SSMD of <−2, and a two-tailed t-test p-value of <0.05 (**Supplementary Table S2**)
Genes (106): FBXO22 FBXL2 EZH2 ERCC6 SENP8 MYCBP2 SENP2 CHD4 DLGAP5 ULK4 FBXL18 ART4 TAF15 UBE4A SMARCA1 FBXO4 KAT6B DUSP16 RCHY1 TDP1 ELP3 ANAPC10 PPM1D RIOK1 TOP2A MSH3 ADCK2 KHSRP ERCC4 XYLB FN3K ADAR EDF1 KAT7 CUL2 PTGS2 BLM NEK11 UHMK1 WHR1 PPIE SENP7 LHPP HDAC3 CDA UCHL5 PSMD4 CHEK2 HINT1 CARM1 HNRNPAB OCRL CHD8 ATR MRM2 FEN1 STK17A USP53 NOP58 TXNL4A RSKR MED7 CDKL4 CBX8 FBXO11 PIM1 ERCC2 UNG CDYL UBE2T HDAC1 CDKL5 USP22 RUVBL1 NME1 CHAT HECTD1 RPS6KA2 PRKD3 PPP3CB HIF1AN VRK1 HIPK2 ACIN1 AK7 PRMT8 WNK1 SSB AGTPBP1 APC SIAH1 USP3 CBLL1 SUMO4 UBE2D3 ACP4 FBXO5 REV3L PPM1E UCHL3 UBE2A POLD4 UBE2E1 DBR1 CHD3 PIAS4

Column: NIHMS1593990-supplement-2.xlsx-Table_S1-Primary_Screen-Gene
Caption: volcano plot of log2-transformed average viability against strictly standardized mean difference (SSMD) (Fig. 1B, **Supplementary Table S1**)
Genes (932): P3H1 ELAC2 AGTPBP1 RNMT ADPGK TNKS2 USP32 RNF217 NEK8 APOBEC3G CDK9 RAD9A DNMT1 PIP5KL1 BRD2 CETN2 INPP4B PPP1R12C UBE4B USP45 UCHL5 POLM SENP1 OCRL TAF15 RNF144B SRPK2 AURKA HIF1AN MCM7 FBXL19 NSL1 BRDT ERCC6 HDAC10 PANK1 RLIM FRK MEX3B MMP9 PPP2R3B OSR1 USP36 PIN1 SLK CAMK4 DUSP1 PRPS2 NDRG1 RAD51C CBLL1 UBE2B CDK5 STK17A PNPT1 SRPK1 GSK3B RCL1 POLDIP3 WNK1 RASL10A ADK AURKAIP1 FBXL6 LIG4 HDAC1 TP53RK WNK2 MTOR MAP4K3 HERC4 DUSP5 NOSIP UBE2E3 TNS3 VRK1 SET ASCC3 PIAS1 ACP4 FBXO21 PRKDC NEK2 CDC25A FBXL13 PRKN ANKK1 DUSP11 ASB2 USP22 RIOK1 NRK CDK11A CDK3 CHD2 PPTC7 BRAP SRC TAF6L SND1 SMARCE1 CDY1 USP47 POLL FBXW11 USP3 UBE2A UBE2E1 RERG CCNB1IP1 TRIM23 SPEG ADAR UBE2L3 PPP1CC PRKAB2 RNF6 CRY1 AURKB EP300 RECQL5 BRCA2 USP25 DUSP8 NR2C1 CASP10 PPM1A CDK14 PTPN14 PTPN23 MTAP CHMP1A HINT1 TRDMT1 RAN HELB USP7 POP4 CBX8 FBXO2 NEK3 UBE2L6 STRADA FCSK RIOK2 G6PC3 TRIB3 PTPN11 TOP2A UBE2Q2 PSKH1 NOP58 PRKCD ALPK3 RRAGB POLE3 TTF2 PPP6C PIM3 HUS1 PARP4 KMT5B DUSP4 PRMT8 DCPS RAD54L UBE2V2 CBL MSH2 CHKB UBA1 UBE2E2 INO80 XYLB NEK5 TAF1 TESK2 HECW2 NARF POLN PTPN18 DFFB TNKS FBXW2 SMG1 XRCC2 PRDM9 LPIN2 RNF14 KAT6A MET TGFBR1 FEN1 CHAT RAD54B UBA2 RUVBL1 RPP14 PRPF19 RAD1 USP24 CDC7 LIG3 MAPKAPK3 PSMC1 RAD51 PPM1D NEK6 CDKL2 KMT5C ADCK1 RSF1 CASP3 SUMO2 DUT RNF150 RNF8 NEIL1 PHYHD1 BRD3 NRF1 DROSHA PTBP1 CHD7 SRP72 NUAK1 HDAC11 NUCKS1 SMARCA4 ATP11C PPP3CC USP30 UBE2Q1 TBCK CDKN3 LATS1 PTGS2 HDAC9 A1CF PLK2 RAG2 UBR5 ENC1 WEE1 SOD2 TRIM24 STK32C SMARCAD1 RPP38 TXNL4A MCM4 USP31 HNRNPAB EZH2 PCGF2 USP18 PPIE APEX2 GAK USP11 FEM1B DUSP10 CHD4 ERCC4 CLK3 ITCH KDM1A TSEN34 USP42 TOP2B MTA2 ERBB2 ATM RFC3 MCM3 HIPK2 FBXO9 PPP2R2D NAMPT KIF20B PSMD4 SUZ12 RNF148 CASP8 ATP5F1B DUSP12 HECTD1 ENPP7 ITPK1 PRKAG1 MSH3 POLH MAP3K6 EPM2A CDK2 ZDHHC1 AASDHPPT MX2 SIRT1 PPM1J WRNIP1 FBXL18 USP26 EIF4A3 NLK CHFR CYLD TTK PPP2R2C PGAM4 CDADC1 CTBP1 PRIM2 KAT2B UBE3C COQ8B MAPKAPK2 MATK MOV10 PIN4 PPP2R3A CKS2 RANBP2 EHMT2 CLK1 NSD1 RTCA PPFIA1 TENT4A PKM BUD23 PPFIBP2 CDK11B WHR1 MSH6 USP28 PPEF1 UCHL1 CHRAC1 NTRK2 EYA2 JAK1 ISG20 HIPK1 PTK2 FBXO25 PINK1 THNSL1 SNRNP200 RPP30 RRM1 ATP2A3 MCM2 HELZ CDC14B SETD7 SMARCA1 FN3KRP UHMK1 IPO8 PPIL2 NEK1 DOT1L HIPK3 MX1 POLB HECTD3 ATE1 POLE4 MYCBP2 FLT1 CDYL ERBIN DUSP14 HUWE1 POLI STYXL1 PSKH2 APEX1 HEMK1 NSD3 NME2 NME7 UBE4A PSMC5 EIF2AK4 TDG FBXO22 CDY2B PRMT6 PIAS3 CLK4 CHD6 PPIL4 USP40 STK24 ARL4A RBKS RPS6KL1 NEIL3 SMUG1 USP19 LBR CIB2 PRKCE TRIM28 SENP8 BMI1 NCOA3 UBE2D3 USP1 USP54 CREBBP MED12 METTL3 MAD2L2 UBE2U HACE1 G3BP1 ERCC2 COIL MUS81 REV3L HDAC6 BRCA1 USP17L2 PNKP NEK11 REV1 USP15 FBXL2 DNTT IPMK PLPP6 BMP2K KIT SMARCA2 CETN1 DTYMK ANAPC11 HDAC8 KAT5 BUB1B DHPS CDC25B ZBED1 PHKG2 FKBP5 TARS1 PPP1R3D USP34 SETDB1 PPP4R1 PRIM1 STK32B CDK6 RCHY1 PRUNE1 RAD50 TOP1 CDKL4 STK32A CDK8 CBX4 RPP40 PCK2 ATP23 RBBP4 UBE2D1 PPP2R5C HERC6 GMPS FBXO10 AGAP2 PIM1 XRN2 USP39 BAP1 POLD1 MCM6 NUAK2 ATR CBLC USP43 EXO1 LATS2 FKBP3 MTMR6 ROCK2 ART4 METTL27 SENP2 TEP1 PRPS1L1 POLK PEG3 RNF130 MBD4 UBE2O ELP3 RIOK3 NMNAT1 UBE2I G3BP2 SENP7 CHD3 FMR1 FBXO4 NEIL2 PSMC6 GPS1 KHSRP DYRK1B CMPK1 RECQL4 CTPS1 KMT2C DLGAP5 DYRK1A ZDHHC2 POGZ USP5 CHEK1 USP29 EYA3 NXN CDK12 PUS1 MAST4 HNF4A ERCC3 PAK2 UAP1 CARM1 KAT7 CA9 HAT1 RPS6KA2 RAD51B MRM2 USP2 PPP3R2 CYB5R4 PPP1R15B SRSF9 PAPOLG VRK2 FBXO11 PRMT2 UFD1 DUSP16 ADARB1 BCOR P3H3 TAF1C MUTYH ACIN1 USP49 CDK20 TRIM33 SMARCAL1 IKBKG FGR FKBP4 SSB NTHL1 NEDD8 RRM2 SAE1 PIAS4 USP53 BLM PRKAG2 CDK4 TUT4 SIRT2 POLQ CHD8 HDAC7 CTDSP1 PRKD3 APC LPIN3 CDK7 APTX NEK9 AEBP1 NRBP2 CERS6 STK33 AK7 ACP5 LMTK2 UBE2D2 TAF1L CERS3 POLA1 USP9Y UBE2G1 SENP6 RSKR RIPK2 FBXL3 CDA ATRX UBE2T FBXO7 MDM2 DBR1 MCM8 TAF11 MIB2 PSEN2 CHEK2 CDY1B PRMT1 MYO3B IFIH1 MED7 GTPBP4 BPNT1 DCK PPM1L MCM5 CUL3 MEN1 MTMR8 SENP3 PLK3 TERT USP37 BRSK2 TLE2 SLFN5 DFFA ADARB2 STAMBP TENT4B TYMS ROCK1 RIPK4 ADCK2 PARN LPIN1 PPP3CB ELAC1 SPAST CDK10 PRKACG ATP6V0A2 SUV39H1 USP35 XRCC3 DYRK4 LHPP PRPS1 ALPK2 MAST3 LMTK3 UCK1 PPIH CERS2 G2E3 USP38 LIPI UGDH CDK13 PIAS2 CMAS AREL1 DUSP2 GSK3A RRM2B EHMT1 DNMT3B PARP2 NUDT15 NME1 EFTUD2 RNASEH1 ARL4D FNBP1 PIM2 RPP21 PPM1E ARL4C POLD4 NEK4 ATP5F1A POLA2 GNL2 USP27X PLSCR2 USP46 MAP4K4 USP51 UBE2R2 RAG1 ESPL1 PPM1H ANKIB1 DPYSL4 TSSK3 WBP11 UNG NCOA1 PPP5C ERF SIK3 SAMHD1 MASTL CUL5 ERCC5 FBXO3 FBXL5 TOP3A XRCC6 PPME1 ISG20L2 PAK5 CUL1 RECQL USP21 RING1 SUMO3 UBR1 DIS3 CDKL3 PSMC4 CDK5R1 ERCC1 POP5 PRKAG3 UBE2C FN3K TTBK2 ALKBH3 UCKL1 PPP1R8 ZMPSTE24 AKT3 NOS3 POP1 SBK1 PSMC2 UBL4A IGHMBP2 FBXO24 RNASEH2A SIRT7 FTSJ3 PTPDC1 UBA7 PTGS1 PPM1F PLK1 BRD4 TSSK6 CLK2 XRCC5 PRDM1 SHPRH SIAH1 CTDP1 TP53 SUMO4 POLE2 SETDB2 ALOX15B FBXL20 NME5 BUB1 CP LTK CHD5 UBOX5 DHRS2 KAT8 UBE2S CCNK PDIK1L POP7 FANCM TDP1 UCHL3 PLK4 MRE11 HDAC2 BRIP1 AFMID SIAH2 ERCC8 DUSP9 KAT6B NPEPPS RTEL1 UBE2NL USP44 EYA1 USP13 DYRK3 UBE2D4 MPG FEM1A PPP2R1B ADCK5 CDC34 UBE2W FBXO6 ELL PUS3 PPM1G PTEN PTP4A3 UBE3A RAD51D IRAK4 RNF111 PRKAB1 HASPIN STK17B GET3 SUMO1 PTPN20 SPHK1 KDR CTH YPEL1 TBL1XR1 DKC1 DDB2 RUVBL2 NAA15 PLPP4 ANAPC5 PAPOLB FBXO32 INPP5E CDK15 RNGTT CDC25C RPS6KA5 CDY2A SPO11 AURKC UHRF2 DMC1 RALGAPA1 RNF2 RFC5 DCLRE1C ABL1 GRK7 FLT4 CDC23 USP4 TRRAP PKN3 PIK3R5 ANAPC10 PCBD1 NEK7 PPP1R7 UBE2N WRN CDKL5 DNAJA2 HELLS UBE3B TOPORS TOP3B TTBK1 MGMT TAOK3 FKBP6 PAPOLA BPGM TREX1 PPM1B TREX2 CDKL1 NTAN1 NAT8 PPIG UBR2 TMX2 UFC1 SMARCA5 FBXO5 LIG1 PRIMA1 ANAPC2 DNASE1L3 UBR3 PPP2R5D HDAC3 HELQ SPAG5 CHD1 PRODH2 PTP4A1 OGG1 EDF1 POLD3 FBXL7 CDC14A CRY2 SUV39H2 POLE SIRT6 SENP5 ADI1 NRBP1 ALKBH2 TRIM63 VRK3 POLD2 TAF5 TESK1 CUL2 PARP1 MSRB2 UBE2H TXNL4B MOV10L1 SLU7 SMC1A HDAC5 PRP4K HACD1 ULK4 PSPH

Column: NIHMS1593990-supplement-5.xls-S4-Gene_Symbol
Caption: in the primary screen. Of the 23 hits tested, 13 were validated, including EZH2 (**Supplementary Table S4**)
Genes (19): CDKL4 PPP3CB ULK4 UHMK1 ACP4 ANAPC10 TAF15 TXNL4A HECTD1 PIM1 SUMO4 UBE2E1 PPM1E PTGS2 RSKR ART4 EZH2 AGTPBP1 USP53
